Paper: PMC9398778
Source: Rummagene, which extracts columns of genes from supplementary tables. Genes are given as human symbols even where the study used another organism, and not in the table's order.

Column: CTI2-11-e1403-s001.docx-1-Marker
Caption: Team authors in NCID study group are listed in **Supplementary table 3**  Supplementary Appendix 1  Click here for additional data file
Genes (17): CD8A, KLRC2, CD19, CXCR5, NCAM1, CD4, IL4, NCR1, IL2, CD14, PTPRC, IL10, TNF, CD40LG, SIGLEC1, IL6, CD27
